Source: Rummagene, which extracts columns of genes from supplementary tables. Genes are given as human symbols even where the study used another organism, and not in the table's order.

Genes (14): ADIPOQ, APOE, APOL1, AZGP1, COL6A3, EFEMP1, FETUB, GC, HPX, IGFBP2, ITIH4, MMP2, SERPINC1, SHBG
Column: main.nxml--Protein
Caption: Candidate biomarkers found to predict steroid resistance included VDB, HPX, Fetuin-B (FETUB), and ADIPOQ (**Table 4**)  Candidate protein biomarkers to predict or define molecular pathways/targets of steroid resistance in pediatric nephrotic syndromeProteomicsCOL6A3IGFBP2MMP2APOEADIPOQSHBGEFEMP1ITIH4HPXVDBSERPINC1AZGP1FETUBAPOL1

Genes (66): A2M, ADIPOQ, AFM, AGT, AHSG, AMBP, APOA1, APOB, APOC1, APOC2, APOD, APOL1, APOM, ATRN, AZGP1, BCHE, C1R, C4BPA, CD14, CFH, CFHR1, CFI, CFP, CLEC3B, CLU, COL6A3, CPB2, CPN2, EFEMP1, F12, F2, FBLN1, FETUB, FGA, GC, GSN, HABP2, HGFAC, HPX, HSPG2, IGFALS, IGFBP2, IGFBP3, ITIH2, ITIH3, ITIH4, LCAT, LGALS3BP, LUM, MMP2, OCA2, PTGDS, QSOX1, SERPINA3, SERPINA4, SERPINA5, SERPINA6, SERPINA7, SERPINC1, SERPIND1, SERPINF1, SERPINF2, SERPING1, SHBG, VASN, VTN
Column: main.nxml--Gene_name

Genes (58): A2M, AFM, AGT, AMBP, APOB, APOC2, APOD, APOL1, APOM, ATRN, AZGP1, B2M, BCHE, C1R, C1S, C4B, CA1, CFHR4, CHL1, COL6A3, CPB2, CPN1, CPN2, DEFA1, EFEMP1, F12, FBLN1, HGFAC, HPX, HRG, HSPG2, IGF2, IGFALS, IGFBP2, ITIH2, ITIH3, ITIH4, LCAT, LGALS3BP, LRG1, LUM, MMP2, PGLYRP2, PTGDS, PZP, QSOX1, RBP4, SELENOP, SELL, SERPINA3, SERPINA4, SERPINC1, SERPIND1, SERPINF1, SERPING1, SHBG, SPARCL1, TGFBI
Column: mmc1.docx-3-Group_A
Caption: Supplementary File (Word)

Genes (57): A2M, ADIPOQ, AFM, AGT, AMBP, APOB, APOC1, APOC2, APOL1, APOM, ATRN, AZGP1, BCHE, C1RL, C4BPA, CFH, CFHR1, CFI, CFP, CLEC3B, CLU, COL6A3, CPB2, CPN1, CPN2, EFEMP1, F12, F2, FBLN1, FGA, GC, GSN, HABP2, HGFAC, HPX, HSPG2, IGFALS, IGFBP2, IGFBP3, ITIH2, ITIH3, ITIH4, LCAT, LGALS3BP, LUM, MMP2, PTGDS, SERPINA3, SERPINA4, SERPINA5, SERPINA6, SERPINC1, SERPINF1, SERPINF2, SERPING1, SHBG, VASN
Column: mmc1.docx-4-Group_B
Caption: Supplementary File (Word)

Genes (20): AHSG, AMBP, APOA1, APOD, AZGP1, C1R, CD14, CNDP1, CPN2, EFEMP1, FBLN1, FETUB, LGALS3BP, LUM, QSOX1, SERPINA7, SERPIND1, SERPING1, SHBG, VTN
Column: mmc1.docx-5-Group_C
Caption: Supplementary File (Word)

Genes (31): A2M, ADIPOQ, AHSG, APOA1, APOA4, APOC1, APOC2, APOD, C1RL, CFP, CLEC3B, COL6A3, CPB2, EFEMP1, F12, F2, FETUB, GC, HABP2, HPX, IGFALS, IGFBP2, ITIH4, MMP2, PRG4, SERPINA4, SERPINA6, SERPINA7, SERPINC1, SERPINF2, VTN
Column: mmc1.docx-6-Group_D
Caption: Supplementary File (Word)

Genes (11): APOC1, APOC2, C1RL, CLEC3B, COMP, EFEMP1, GSN, SERPINA6, SERPINC1, SERPINF2, VTN
Column: mmc1.docx-8-Group_F
Caption: Supplementary File (Word)

Paper: PMC6943770
